Source: Rummagene, which extracts columns of genes from supplementary tables. Genes are given as human symbols even where the study used another organism, and not in the table's order.

Genes (8): CASP8 COX11 FGFR2 LSP1 MAP3K1 RAD51B SLC4A7 TOX3
Column: v1.xml-Table_1-Unnamed_0

Paper: PMC3632836
